Paper: PMC8863983
Source: Rummagene, which extracts columns of genes from supplementary tables. Genes are given as human symbols even where the study used another organism, and not in the table's order.

Column: 41419_2022_4619_MOESM8_ESM.docx-4-Construct
Caption: the pCS4-3HA vector or pCS4-3Flag vector (Addgene), resulting in HA-CUL3 and Flag-SPOP. Human KLHL20, KEAP**1**  Supplementary Table 1
Genes (12): CDK10, E4F1, RBP5, CCNE2, STK17A, MYC, CINP, ABCB1, CCNB2, TRAF6, GSTP1, BCCIP
